Paper: PMC5503115
Source: Rummagene, which extracts columns of genes from supplementary tables. Genes are given as human symbols even where the study used another organism, and not in the table's order.

Column: v1.xml-TABLE_2-Gene_name
Genes (11): ARNT BCHE ELAVL4 FLT4 HIF1A LPL PDGFD SIRT1 SREBF1 VEGFA VNN1
